Source: Rummagene, which extracts columns of genes from supplementary tables. Genes are given as human symbols even where the study used another organism, and not in the table's order.

Genes (31): CYP3A7, STAT1, DPYD, NRAS, PTK2, EGF, BRMS1L, NFKBIA, EREG, MIB1, AFF3, VEGFA, WT1, TYMS, PRAP1, MAPK1, ABCB1, SHC1, PCNA, ERBB2, HCST, KIT, EFHC2, RELA, KLK3, ESRRB, CSF2, H3C1, PPARA, ISYNA1, CDKN1A
Column: peerj-09-11377-s002.xlsx-Sheet1-Supplementary_Table_S1_The_genes_that_had_been_reported_in_breast_cancer
Caption: target genes of this study. The BC-related genes queried on DigSee were listed in **Table S1**  The genes that had been reported in breast cancer  Click here for additional data file

Genes (32): ACTB, CIITA, AKT1, VIM, TF, INS, TYMP, PLAU, CDK4, PTGS2, ABCG2, MTUS1, NR3C1, CNDP2, MMP14, IGFBP4, MMP2, SIGLEC16, SYCE1L, FHIT, CD40, MAP7, VDR, IGF1, ALDH9A1, CCN2, MTOR, TP53, CD34, WWOX, BCL2L1, AR
Column: peerj-09-11377-s002.xlsx-Sheet1-Unnamed_1
Caption: target genes of this study. The BC-related genes queried on DigSee were listed in **Table S1**  The genes that had been reported in breast cancer  Click here for additional data file

Genes (33): TP63, SRC, CXCR4, FGF2, BARD1, EGFR, CCL5, KRT9, CEACAM5, STAT3, SLC12A9, PARP4, SLN, GHRH, ERBB3, IGFBP3, PRL, NKRF, CCNB1, GC, RAF1, KRT19, MMRN1, MKI67, SERPINE1, ATM, TNFRSF11B, MAPK3, HLA-G, SP1, CAMP, CCS, MMP19
Column: peerj-09-11377-s002.xlsx-Sheet1-Unnamed_2
Caption: target genes of this study. The BC-related genes queried on DigSee were listed in **Table S1**  The genes that had been reported in breast cancer  Click here for additional data file

Genes (31): KDR, MYC, STAT5A, PTHLH, PSEN2, RAC1, HDAC4, TIMP2, CYP1A1, HSD17B7, MAPK4, TIMP1, BAX, RYK, CDK9, ABCC1, MID1, ADAM17, SCYL1, GATA3, IL4, CDC42, IFNG, IL1A, PRRT2, FOXO3, ACP4, HSPA1A, ESR1, E2F2, CTNNB1
Column: peerj-09-11377-s002.xlsx-Sheet1-Unnamed_3
Caption: target genes of this study. The BC-related genes queried on DigSee were listed in **Table S1**  The genes that had been reported in breast cancer  Click here for additional data file

Genes (32): PARP1, MMP1, MAPK8, JUN, MAPKBP1, TGFBI, FOS, AHSA1, RHO, CD5, CYP19A1, MDM2, PPP1R1C, RHOA, CD86, ETS1, CSF1, PPARG, CXCL12, SPP1, IRS1, CD24, NEU1, TGFA, CD44, PLAUR, FLT1, SYK, PRAM1, ABCA3, EEF1D, IL10
Column: peerj-09-11377-s002.xlsx-Sheet1-Unnamed_4
Caption: target genes of this study. The BC-related genes queried on DigSee were listed in **Table S1**  The genes that had been reported in breast cancer  Click here for additional data file

Genes (31): CDK2, PGR, BRCA1, AEN, VEGFC, CCND1, MUC1, AREG, IGF1R, CDKN1B, BLVRB, EPO, TCEAL1, BRCA2, AHR, RAD51, PIK3CA, AP1M2, CXCL8, TGFB1, IL6, DRD3, MYB, ERBB4, TBC1D9, CYP1B1, HRG, EFHC1, FCGRT, NME1, NR3C2
Column: peerj-09-11377-s002.xlsx-Sheet1-Unnamed_5
Caption: target genes of this study. The BC-related genes queried on DigSee were listed in **Table S1**  The genes that had been reported in breast cancer  Click here for additional data file

Genes (30): CD8A, BAD, CDC25A, BCHE, SLC22A3, PDGFC, NOTCH1, MSH3, CDH3, EPGN, BCL2, FAS, IL2, PGP, HGF, EP300, FASN, LTK, ZNRD2, PTEN, CAV1, IL25, TFF1, FGF7, CD4, PRKCA, RB1, HTRA1, CTSD, TNF
Column: peerj-09-11377-s002.xlsx-Sheet1-Unnamed_6
Caption: target genes of this study. The BC-related genes queried on DigSee were listed in **Table S1**  The genes that had been reported in breast cancer  Click here for additional data file

Genes (77): TMEM145, KREMEN2, MS4A15, VSTM2A, SRMS, FOXJ1, RD3, VGF, ITPKA, LHX2, SAMD14, SRD5A2, TMEM190, H2BC26, INSM1, HOXB13, GABRD, CCDC83, IL17REL, KLK4, H2AC16, HAPLN1, PTPRN, CRYBG2, MARCHF4, TFR2, SLC35D3, LY6H, TNNI3, MUC2, GJA3, LRFN2, NKX3-2, ADAMTS14, SLC24A2, PYY, TLCD3B, GRM8, ASCL1, HCN2, CLDN14, GATA4, GATA5, TRIM72, SALL4, PIWIL1, WT1, TLX1, PAX1, ASCL4, RIIAD1, ILDR2, FGF5, CTXN2, NPHS1, GBX2, SCT, TNR, DYDC1, ZDHHC22, EPHA8, SYT5, PLPPR5, PAX7, H3C8, CAPSL, COL11A1, CFAP276, GRM4, CDH7, IGF2BP1, PROC, MARCHF10, NOTUM, NELL1, RXFP3, EMX1
Column: peerj-09-11377-s005.xlsx-luminal_A-Gene; peerj-09-11377-s005.xlsx-luminal_A-Gene_1
Caption: luminal A BC, luminal B BC, basal-like BC, and HER2-enriched BC, respectively (Fig. 1, **Table S4**)  The highly expressed hypermethylated genes  Click here for additional data file

Genes (120): FOXD3, GABRD, TH, ARMC3, VSTM2A, CYP2B6, POU3F2, TMEM215, CSMD3, MNX1, TLX1, TNR, TMEM145, CNIH2, RRM2, CA9, GATA4, ELAVL3, IL17REL, MAG, CNTNAP2, HAPLN1, CFAP276, DPYSL5, IGF2BP1, COL6A5, KCNK12, GATA5, TNNT1, TRIM72, TNNI3, MUC2, ZAN, KCNK9, DPF1, NEIL3, ASCL1, AMH, MS4A15, KCNG3, TMPRSS4, CACNG6, KIF18B, SLC35D3, H3C3, SRMS, CTXN2, BIRC5, PLPP4, CAPSL, EPHA8, CATSPERQ, APOA1, BRSK2, H2BC26, HOXB13, CPLX2, EMX1, NPHS1, SALL4, SYNGR3, HCN2, NELL1, KREMEN2, RIIAD1, GRM4, PYY, SLC24A2, GALR2, EPO, IL27, LRFN2, INSM1, TMEM190, H3C12, CDH7, SCRT1, CCDC83, GAL3ST2, PIWIL1, NKAIN1, STXBP5L, KLF1, MARCHF4, ILDR2, H2AC14, TLCD3B, TFR2, WT1, MYLK2, COL11A1, MARCHF10, TLX2, SYT5, MT3, TRPA1, VGF, PAX7, FGF5, TROAP, ZDHHC22, ITPKA, JAKMIP1, SCT, H3C8, KISS1R, ATP1A3, HOXC12, LHX2, NMU, FOXJ1, RIPPLY3, GRM8, H2AC16, RTBDN, PLPPR5, TERT, PROC, SAMD14, E2F8
Column: peerj-09-11377-s005.xlsx-luminal_B-Gene
Caption: luminal A BC, luminal B BC, basal-like BC, and HER2-enriched BC, respectively (Fig. 1, **Table S4**)  The highly expressed hypermethylated genes  Click here for additional data file

Genes (118): TMEM215, TERT, KCNG3, FOXD3, RIIAD1, H3C3, TNR, TMEM145, FOXJ1, CNTNAP2, VGF, KCNK9, IGF2BP1, AMH, TMEM190, TRIM72, BRSK2, EPO, ARMC3, TROAP, CDH7, BIRC5, RRM2, STXBP5L, ILDR2, H2AC14, H3C12, SCRT1, NMU, MUC2, GATA4, TNNT1, HAPLN1, GRM4, SYNGR3, CFAP276, NKAIN1, KIF18B, KREMEN2, EMX1, CNIH2, POU3F2, LHX2, TLCD3B, ITPKA, NELL1, ATP1A3, ZDHHC22, PYY, KISS1R, COL6A5, CPLX2, SAMD14, CCDC83, SALL4, GABRD, INSM1, TFR2, MYLK2, RIPPLY3, MS4A15, PROC, HCN2, TLX1, CA9, TLX2, SCT, JAKMIP1, GATA5, E2F8, ELAVL3, GAL3ST2, IL27, SRMS, FGF5, KLF1, H2BC26, COL11A1, TRPA1, VSTM2A, EPHA8, PLPPR5, HOXC12, GALR2, ASCL1, CTXN2, CSMD3, PAX7, CYP2B6, WT1, RTBDN, DPYSL5, PLPP4, GRM8, SLC35D3, MNX1, HOXB13, DPF1, CACNG6, H3C8, PIWIL1, H2AC16, IL17REL, SYT5, LRFN2, CAPSL, TH, CATSPERQ, MAG, SLC24A2, APOA1, KCNK12, NEIL3, TNNI3, NPHS1, TMPRSS4, ZAN, MT3
Column: peerj-09-11377-s005.xlsx-luminal_B-Gene_1
Caption: luminal A BC, luminal B BC, basal-like BC, and HER2-enriched BC, respectively (Fig. 1, **Table S4**)  The highly expressed hypermethylated genes  Click here for additional data file

Genes (76): H2AC16, LHX2, IGF2BP1, ZFP42, TAFA4, HMSD, SMIM43, TAGLN3, IL17REL, HTR6, GAL3ST2, ZIC1, PTPRN, PNPLA1, RRM2, FOXD3, CA9, TNR, FSD1, SLCO5A1, SCT, COL11A1, TNNI3, MNX1, LPO, ART3, CALHM3, DPYSL5, PAX1, HOXB13, CTXN2, ISL2, ZIC4, DMRTA2, TERT, H3C12, HAPLN1, NPHS1, TRPM8, H3C8, FAM163A, MT3, FGF5, PRKCG, GALR2, NKX3-2, CCK, RSPO2, KIF1A, SIX3, OLIG1, MARCHF4, KRT72, CDK5R2, ELAVL3, OTX1, KCNK9, CLDN6, ITPKA, FOXE3, MSLN, GRM8, STXBP5L, PLPPR5, CR1L, FNDC7, POU4F1, JAKMIP1, H3C3, MOG, LEMD1, TCL1A, WT1, GUCA1A, KREMEN2, TLX1
Column: peerj-09-11377-s005.xlsx-basal-like-Gene
Caption: luminal A BC, luminal B BC, basal-like BC, and HER2-enriched BC, respectively (Fig. 1, **Table S4**)  The highly expressed hypermethylated genes  Click here for additional data file

Genes (75): GALR2, SIX3, TNR, STXBP5L, COL11A1, GAL3ST2, LPO, LHX2, MOG, CR1L, MSLN, NKX3-2, ART3, HOXB13, LEMD1, PLPPR5, PAX1, IGF2BP1, HTR6, H3C8, ELAVL3, H2AC16, MNX1, TAFA4, KRT72, OTX1, HMSD, ZIC1, FGF5, TCL1A, CLDN6, WT1, IL17REL, H3C12, FOXD3, TRPM8, RRM2, CDK5R2, POU4F1, RSPO2, MT3, PTPRN, SMIM43, TAGLN3, OLIG1, KCNK9, FSD1, FNDC7, CA9, KIF1A, DMRTA2, PRKCG, HAPLN1, SCT, TNNI3, GRM8, TERT, KREMEN2, ISL2, DPYSL5, JAKMIP1, SLCO5A1, ZFP42, FAM163A, ZIC4, CCK, NPHS1, GUCA1A, CTXN2, CALHM3, ITPKA, PNPLA1, H3C3, TLX1, FOXE3
Column: peerj-09-11377-s005.xlsx-basal-like-Gene_1
Caption: luminal A BC, luminal B BC, basal-like BC, and HER2-enriched BC, respectively (Fig. 1, **Table S4**)  The highly expressed hypermethylated genes  Click here for additional data file

Genes (97): TH, ULBP1, TROAP, NEUROD2, RRM2, CENPA, MUC2, CA9, CDH7, GALR2, HOXB13, PRKCG, SLCO5A1, TNNI3, PNPLA1, SCT, NEIL3, EPO, CHRNA4, NXPH1, KIF1A, ATP1A3, FIBCD1, ADAMTS14, COL11A1, RIIAD1, LRFN2, CLDN14, HOXC12, TLX1, KCNK9, TNIP3, TNR, SLC24A2, NKX3-2, GRM8, PTPRN, ASCL4, PAX1, GATA4, KISS1R, IYD, STXBP5L, GAL3ST2, NOTUM, BRINP3, BFSP2, FSD1, MARCHF4, IGF2BP1, TERT, CNTNAP2, FOXE3, PITX1, TMEM92, ABCC12, TMEM171, WT1, LHX2, MNX1, PLPPR5, CALHM3, FGF5, SLC5A5, XIRP1, KCNJ10, SLC35D3, CAPSL, JAKMIP1, GATA5, VGF, PLPP4, NETO1, ITPKA, BIRC5, ANKS4B, MT3, H3C8, KCNK12, NTSR1, TMEM215, GUCA1A, DPYSL5, SALL4, GABRD, IL17REL, KIF18B, HAPLN1, PROC, PAX7, SYT5, AMH, SRD5A2, ISL2, DMRTA2, E2F8, KREMEN2
Column: peerj-09-11377-s005.xlsx-HER2-enriched-Gene
Caption: luminal A BC, luminal B BC, basal-like BC, and HER2-enriched BC, respectively (Fig. 1, **Table S4**)  The highly expressed hypermethylated genes  Click here for additional data file

Genes (96): TH, CALHM3, SLC24A2, ATP1A3, PITX1, HOXB13, SLCO5A1, ABCC12, MT3, IL17REL, CHRNA4, NEUROD2, TMEM171, SRD5A2, SLC5A5, LHX2, FSD1, SALL4, H3C8, ISL2, HAPLN1, PLPP4, RRM2, E2F8, CA9, ULBP1, XIRP1, TLX1, CENPA, PAX1, ADAMTS14, SLC35D3, COL11A1, ASCL4, CNTNAP2, PNPLA1, PRKCG, PLPPR5, BRINP3, SCT, RIIAD1, NOTUM, KCNK9, DMRTA2, IYD, CAPSL, ITPKA, GABRD, PROC, KIF18B, GUCA1A, NXPH1, PTPRN, MUC2, SYT5, KREMEN2, PAX7, NETO1, GATA5, TNIP3, GRM8, JAKMIP1, FIBCD1, TERT, WT1, TNR, HOXC12, KIF1A, BFSP2, TMEM92, TNNI3, LRFN2, FOXE3, FGF5, CDH7, TROAP, NEIL3, KCNJ10, MNX1, KCNK12, BIRC5, GALR2, NTSR1, AMH, VGF, KISS1R, ANKS4B, TMEM215, DPYSL5, GAL3ST2, CLDN14, EPO, STXBP5L, GATA4, IGF2BP1, NKX3-2
Column: peerj-09-11377-s005.xlsx-HER2-enriched-Gene_1
Caption: luminal A BC, luminal B BC, basal-like BC, and HER2-enriched BC, respectively (Fig. 1, **Table S4**)  The highly expressed hypermethylated genes  Click here for additional data file

Genes (95): YWHAQ, TGM3, KRAS, SKI, TRIB1, RUNX1, RBMY1A1, SUZ12, TCL1A, TSPAN1, MOS, LAMTOR5, MAP3K7, NANOGP8, PRMT5, ETV6, MLLT3, HOXA9, MCF2, NSD3, MFHAS1, DCUN1D1, ARHGEF2, RUNX1T1, PTTG1, CBFB, HMGA2, MAF, SS18, PIK3CA, PDGFRA, AFF1, WWTR1, CTNNB1, FES, FLT3, LETMD1, AKT1, HDGFL2, CEACAM6, KIT, EZH2, KLF4, CDKN1B, ARHGEF1, CSF1R, EWSR1, PPP2R1A, FGFR2, TRIM28, PATZ1, IGF2BP1, RBM14, PDZK1IP1, PPP1R13L, ASPSCR1, KAT6A, HRAS, KMT2A, GLI1, BMI1, WT1, BCL3, FOS, URI1, TNFRSF1B, PIM1, TBC1D3C, NTRK1, NCOA4, MYC, PCLAF, MAGEA11, CIP2A, BCL6, MDM2, MPL, PLAG1, PTTG1IP, WNT10A, CEP43, AURKA, MAS1, NSD1, CARD11, PRKCI, AKAP9, BRAF, PPP1R14A, SETBP1, FUS, GFI1B, MACROD1, MYCN, ARHGEF5
Column: peerj-09-11377-s003.xlsx-Sheet1-Supplementary_Table_S2_The_list_of_Oncogenes
Caption: Zhao, 2017. A total of 802 human oncogenes are recorded on the Oncogene database (**Table S2**)  The list of Oncogenes  Click here for additional data file

Genes (107): TNS4, CUL7, FOSL1, SPI1, ETS2, ACTN4, RAF1, NSD2, VAV1, ZNF703, ELL, UBE3C, TKTL1, SSX2, MAFB, YAP1, SETDB1, YEATS4, USP6, CHD1L, CCN4, PSIP1, TXN, EGFR, CDC5L, TCL1B, VIM, PIM2, IRS2, TCP1, PTP4A1, TP73, RAB11A, STIL, CRK, SGK1, SPATA4, TFE3, TYMS, SSX1, SOX2, NUP214, NANOG, DUSP12, ZNF217, PARK7, TBC1D3, TREH, RPL23, PAX8, IST1, WNT1, CCNB2, PML, PTP4A2, STAT3, AGAP2, CCNE1, TRIP6, TWIST1, EIF3I, CCDC6, PIWIL1, SNAI1, CNR2, IKBKE, SACK1D, PTPN11, TBX2, SPARC, ZBTB16, IKZF1, JUN, WNT3, ETS1, MTDH, COPS3, AKAP13, CDC6, SREBF1, RBM15, SEC62, CREB1, TPR, SSX2B, TAL2, CAV1, STRA6, ERBB2, TCF3, BCL2, BAALC, SKIL, CYGB, BCL11B, GPAT4, SKP2, TP63, SYK, CDH1, SRSF2, ENTPD5, TAF15, USP4, DDIT3, COPS5, BOC
Column: peerj-09-11377-s003.xlsx-Sheet1-Unnamed_1
Caption: Zhao, 2017. A total of 802 human oncogenes are recorded on the Oncogene database (**Table S2**)  The list of Oncogenes  Click here for additional data file

Genes (94): PDGFB, E2F3, PLXNB1, AXL, RAB8A, RAB22A, CT45A1, CRLF2, RFC3, BAX, RRAS, CTNND2, ATF1, DPPA4, MCC, TAL1, CAMK1D, CSF3, STYK1, REL, MUC4, PDGFRB, MET, ZBTB7A, DEK, SIRT6, CSF3R, MFNG, MYD88, AFDN, EEF1A1, ABL1, FLI1, EEF1D, MN1, MTCP1, NOTCH1, MITF, TACSTD2, CTSZ, NEDD4, BCL9, PAX4, CSF1, OLR1, PAK1, RIT1, CCNL1, MUC1, XCL1, NPM1, PPARG, MBD1, CSNK2A2, GRK3, CDON, PAX3, E2F5, NME1, PBX1, MYCL, EPCAM, NFKB2, S100A7, RAB23, MMP12, BLK, SAG, HES6, SMURF1, ECHS1, RSF1, SALL4, NUP98, MRTFB, RARA, ARID3A, EMSY, GMNN, CRYAB, PIM3, SATB1, RBM3, PLAGL2, BCL2A1, MLLT1, SET, PA2G4, GNAS, PAX2, PRKCA, ERGIC1, CBX8, NEDD9
Column: peerj-09-11377-s003.xlsx-Sheet1-Unnamed_2
Caption: Zhao, 2017. A total of 802 human oncogenes are recorded on the Oncogene database (**Table S2**)  The list of Oncogenes  Click here for additional data file

Genes (109): GPM6B, IRF4, ECT2, CCN2, GNAI2, EIF4E, DDX6, FOXA1, ERBB4, MAPRE1, DLX5, GFI1, RHOA, EVI2A, HLF, CXCL2, DDB2, RAB18, LHX1, BRD4, CBX7, USP22, LSM1, ADGRF1, AR, DIS3, FGF5, NUTM1, FGR, MRAS, UHRF1, MTOR, FYN, FASN, ERBB3, HHEX, MCF2L, MECOM, ELF4, LDHB, ARAF, EEF1A2, MAFA, AFF3, RRAS2, HOXD9, CTBP2, XIAP, GNAQ, BIRC3, GNA12, BIRC2, HOXA1, ERG, FGF3, LMX1B, FGF4, HOXD13, FOXO1, E2F1, KDM4C, IDH1, FGF10, HMGA1, DPPA2, CTTN, TRIM32, KLF6, CUX1, PELP1, GLO1, ERAS, EPHA2, MACC1, AKT2, FOXP1, FGFR4, ETV1, AQP1, NRAS, FZD2, FDPS, FGFR3, CXCL1, DSG3, NBPF12, GPM6A, INPPL1, DAXX, JAK1, FHL2, PTK2B, GREM1, CCDC28A, RHOC, LCK, ITK, FGF8, FOXG1, CXCL3, FGF6, JUP, SBSN, SRC, CYP24A1, FGFR1, LMO1, LIN28B, NINL
Column: peerj-09-11377-s003.xlsx-Sheet1-Unnamed_3
Caption: Zhao, 2017. A total of 802 human oncogenes are recorded on the Oncogene database (**Table S2**)  The list of Oncogenes  Click here for additional data file

Genes (110): NET1, SMO, CDH17, TFG, CDKN3, MLANA, CDK8, PPM1D, VAV2, WNT10B, KIF14, LIN28A, PIGU, WAPL, HMGN5, PTP4A3, TYRP1, MAP3K8, MLLT11, DUSP26, ESPL1, KLF2, CXCR4, CKS1B, KDM2A, CDC25C, CRTC1, PTTG2, PRDM6, ZIC2, INTS5, ROS1, CRKL, HAX1, TSPY1, SQSTM1, SERTAD2, CCNB1, CBL, RUNX3, CBLB, YY1, SWAP70, ADAM9, MERTK, DCD, KLF8, YWHAG, YWHAZ, BCL2L12, SART3, RASSF1, EVI5, NCOA3, CDX2, CDC25A, CSNK2A1, INTS4, FIP1L1, FUBP1, PTCH2, ZNF268, CBLL1, FRAT1, DDHD2, UBE2C, FOXM1, RUMY1, NUAK2, GALR2, KDM5B, TRIM8, CHL1, CAPG, BCR, FOXQ1, SPRY2, ACOD1, RIOX2, CDK1, ZMYM2, UCHL1, PIR, MIEN1, YES1, AHCYL1, PADI2, CMC4, MAML2, CFLAR, ENTREP3, WNT5A, TBC1D1, TRIO, CUL4A, SPAG9, CDK6, VAV3, ZFAND4, NECTIN4, CDK5R2, MYB, CDKN1A, AIMP2, LMO4, CDK4, WNT2, GAB2, CD24, SIRT1
Column: peerj-09-11377-s003.xlsx-Sheet1-Unnamed_4
Caption: Zhao, 2017. A total of 802 human oncogenes are recorded on the Oncogene database (**Table S2**)  The list of Oncogenes  Click here for additional data file

Genes (104): PTCH1, PTK7, TALDO1, SOX4, PLAC8, EIF5A2, KLF5, ELAVL1, RAC1, RALGDS, CDK14, CNTN2, TLX1, BCL11A, BCL2L1, BARD1, AKTIP, SLC12A5, ADAM28, S100A4, CROT, PRDM8, GOPC, TAC1, TBX3, PTMA, TPD52, BCKDHB, PRDM9, PRDM16, SNCG, BIRC5, PRKCE, SFPQ, TBC1D15, INTS3, RNF43, PRDM14, TGFB1, BAIAP2L1, PDGFA, PIK3R1, SRSF3, PAK5, ALK, GOLPH3, MALT1, PRDM13, ELK3, THRA, TMPRSS2, BMP7, SLC3A2, RHO, PLK1, TBC1D7, RING1, SMR3B, TAF1, EN2, RAP1A, LMO3, GALNT10, CHIC1, INTS8, TMEM140, ALDH1A1, GNA13, AKIRIN2, ETV4, ELK1, TLE1, BRF2, ZNHIT6, PRDM10, AHI1, YY1AP1, SRSF1, PPP1R10, EPS8, NKX2-1, SIX1, FNDC3B, PSMD10, RINT1, LAPTM4B, SEA, FEV, TRAF6, TFCP2, INTS2, TEC, BANP, ROCK1, JAK2, SYT1, PBK, PRDM15, PITX2, RGR, PRDM12, ETV3, S100A8, SRSF6
Column: peerj-09-11377-s003.xlsx-Sheet1-Unnamed_5
Caption: Zhao, 2017. A total of 802 human oncogenes are recorded on the Oncogene database (**Table S2**)  The list of Oncogenes  Click here for additional data file

Genes (77): GSK3A, MMS22L, MEF2C, IFNG, MPST, GLI2, GPR132, HSPA1A, SERTAD3, IRF2, GATA1, TINCR, RERE, MCTS1, HAS1, HDAC1, TRIB2, NTRK3, ABL2, MRE11, INTS1, EML4, PARM1, JUND, INTS7, CCND1, MDM4, ERVW-1, MEIS1, YBX1, NOTCH4, HSPA4, LMO2, OTX2, AGFG1, CABIN1, SERTAD1, HSPB1, IGF1R, ATF3, ASCL1, USP6, RET, ID1, STMN1, IL7R, ANP32D, AGRN, MEFV, KMT2A, LEF1, RGL4, PRAME, HNRNPA1, MCL1, NAAA, ILK, FEZF1, MST1R, MNAT1, NFIB, CENPW, KSR2, MSI1, ID2, GLI3, DNPH1, PBX2, EIF3E, GRM1, LCN2, IGF2, JUNB, BCL9L, ITGA3, HSPA5, GATA6
Column: peerj-09-11377-s003.xlsx-Sheet1-Unnamed_6
Caption: Zhao, 2017. A total of 802 human oncogenes are recorded on the Oncogene database (**Table S2**)  The list of Oncogenes  Click here for additional data file

Paper: PMC8103922
